Paper: PMC9532859
Gene lists read by software from the paper's tables and supplementary files (Rummagene). Names were converted to human gene symbols, whatever the organism studied; row order is not kept.

Column: Table1.xlsx-Table_S3-Unnamed_1
Caption: Click here for additional data file
Genes (358): ABHD2, ACADL, ACAP2, ACKR3, ACSL4, ACSL5, ACTC1, ACTR1B, ADAM17, ADAM19, ADAMTSL3, ADD3, ADGRG1, ADGRG6, ADORA2B, AHNAK, AIMP1, AKAP11, AKAP13, AMOTL1, ANKRD40, ANTXR2, ANXA8, APLP2, AREG, AREL1, ARG2, ARHGAP21, ARID5B, ARL15, ASPN, ATG9A, ATP1B1, ATP2A2, ATXN1, ATXN7L3B, AVPI1, AXL, B2M, B3GALT1, BICD2, BLCAP, CA12, CACUL1, CAMK2N1, CAMKK1, CARMIL1, CCDC112, CCDC88A, CCL3L1, CCN2, CCN4, CD47, CD82, CD86, CDC27, CDC42EP3, CDH13, CDH5, CDIPT, CENPC, CHCHD3, CHRDL1, CHRNA1, CHST11, CHST15, CLIP4, CLMP, CLPB, CLU, CMTR2, COL6A2, COL6A3, COLEC12, COMMD3, COQ6, CORO6, CPEB2, CPSF2, CREBZF, CRIM1, CRTAP, CRYM, CST3, CTSB, CTSH, CUL1, CYBRD1, DCAF7, DCBLD2, DCP1A, DDAH1, DLX2, DPYSL3, DSC2, EBF2, ECT2, EIF3L, EIF4A3, EIF4E2, EIF4EBP1, EMCN, ENC1, ENDOD1, ENTPD7, EPAS1, EPB41L1, EPB41L3, EPDR1, EPN1, EPRS1, EPS15, ERLEC1, ERMP1, ETS1, EVI5, EXT1, EXTL3, EYA1, F3, FABP4, FABP5, FAM171A1, FARP2, FBXL20, FBXO28, FBXO32, FERMT1, FGD5, FGF2, FH, FHL1, FJX1, FKBP3, FOXP1, FZD1, GABRP, GANAB, GGNBP2, GLG1, GLI2, GLIPR2, GNA14, GPC6, HACD2, HEG1, HERC4, HOXC4, IGF2, IGFBP2, IL13RA1, IL1RAP, IMMT, INIP, INTS6L, KCTD3, KLF12, KLHL41, KLHL42, KMT2A, LACC1, LAS1L, LBH, LHFPL6, LIF, LMO7, LOXL2, LOXL3, LPCAT3, LPP, LRRC47, LTBP2, LYPLA1, MAGI1, MANEA, MAP1B, MAP7D1, MBNL1, MEAF6, MEIS1, MEX3B, MFAP5, MGAT4A, MIB1, MLANA, MLLT3, MMP14, MOSPD1, MRPL42, MSX2, MTPN, MTRF1, MTUS1, MX1, MX2, MYH2, MYL1, MYO1B, MYO1D, MYOZ2, NCEH1, NCK2, NCOA4, NES, NGF, NNAT, NOTCH1, NPFF, NPTN, NR3C1, NRP2, NT5E, NTN4, NUAK1, OGN, OMD, OSR1, P3H2, PAIP2B, PCCA, PCF11, PCSK6, PDGFA, PDGFC, PDLIM5, PECAM1, PGAP1, PGF, PGM2L1, PGRMC2, PHTF2, PIK3C2A, PKDCC, PKIG, PLCXD2, PLEKHO1, PLS3, PLXNC1, PLXND1, PPP2CB, PREP, PRKCA, PRRC1, PRTG, PRUNE2, PRXL2A, PTBP3, PTK2B, PTPRF, R3HCC1, R3HDM1, RAB23, RALB, RAMP1, RBKS, RBM34, RGMB, RHNO1, RHOB, RHOJ, RIDA, RIMS1, RIPOR1, RP1L1, RPL13A, RPS3A, RPS6KC1, S100A4, SALL1, SAP130, SCARA3, SEC61B, SEMA3C, SEMA3D, SERPINE2, SFRP2, SFRP4, SGCD, SGK1, SIX3, SKP2, SLC25A24, SLC30A1, SLC35A1, SLC4A7, SLIRP, SMAP2, SMPDL3A, SOAT1, SOX11, SPIN3, SPP1, SPTBN1, SPTY2D1, SQOR, SST, STMN2, STOM, SUCLA2, SYCP2, SYNJ1, SYT11, SYTL2, SZRD1, TAF1D, TATDN1, TBCK, TCP1, TENM3, TENT5C, TET1, TEX14, TFEB, TFG, TGOLN2, THBS1, TIMP3, TJP2, TMEM165, TMEM255A, TMEM45A, TMEM63B, TMEM87A, TNC, TNFRSF17, TNIK, TOX, TPST1, TRIM37, TRIM71, TRIOBP, TRMT10A, TRMT13, TTLL7, TTN, TTYH2, TXNDC12, TYRP1, UBAP1, UBE2V1, UBQLN1, UBQLN2, UFSP2, USP45, UST, UTRN, VCPKMT, VWA5A, XPO6, ZBTB20, ZBTB7A, ZC3H7A, ZC3HAV1, ZFHX4, ZIC1, ZNF618, ZNHIT6, ZXDC

Column: Table1.xlsx-Table_S4-Unnamed_1
Caption: Click here for additional data file
Genes (338): ABCB8, ABCC3, ABI1, ACADL, ACSL4, ACSL5, ACTC1, ADAM17, ADAM19, ADD3, ADGRG6, ADGRL3, ADORA2B, AHCTF1, AIMP1, ALDH18A1, ANTXR2, ANXA8, AP1G1, APLP2, APP, AQR, AREL1, ARG2, ARHGAP21, ARID5B, ASPN, ATG9A, ATM, AVPR1A, AXL, B3GNT2, BAG6, BICD2, BMS1, BRCC3, BRF1, BST1, C1QTNF2, C2CD5, CA12, CACUL1, CARMIL1, CCDC112, CCN4, CCRL2, CD47, CD55, CD82, CD86, CDC27, CDC42SE1, CDH13, CENPC, CEP104, CEP350, CFAP36, CFAP69, CHCHD3, CHRNA1, CHST15, CLIP4, CMTR2, CNOT10, COG6, COL6A2, COL6A3, COLEC12, COPG1, COQ6, CREBZF, CRTAC1, CRYM, CST3, CSTB, CTSC, CYBRD1, CYLD, CYP4V2, DCAF7, DIP2B, DLG5, DLX2, DMD, DNPH1, DSC2, DYRK2, EBF2, EHD4, EIF2S2, EIF4E2, EIF4H, EIF6, ELMO2, EMCN, ENDOD1, EPDR1, EPS15, ERLIN2, ETS1, EVI5, EWSR1, EXOC4, EXT1, EYA1, FABP4, FABP5, FAM171A1, FAM20C, FAT4, FBXW7, FERMT1, FGD5, FHL1, FJX1, FOXF1, FOXP1, FRA10AC1, FRMD6, FUNDC2, FZD1, GABRP, GDF15, GINS4, GLG1, GLI2, GLIPR2, GNG12, GNL3, GNPTG, GPC6, GPHN, GPI, GSK3B, GTF2A1, GUCD1, GUF1, HAT1, HCFC1, HDLBP, HERC4, HS2ST1, IDS, IGF2, IGFBP2, IL1RAP, INIP, INTS6L, JAK1, KCMF1, KCTD3, KIFAP3, KLF12, KLHL21, KLHL41, KLHL42, LACC1, LAMC1, LAS1L, LBH, LIF, LMO7, LOXL2, LOXL3, LPCAT3, LPP, LRRC47, LSG1, LTBP2, MAGI1, MANEA, MASTL, MBD2, MCMBP, MCUR1, MEIS1, MEX3B, MFAP5, MIB1, MICAL1, MLLT3, MPDU1, MPZL1, MRPL42, MSN, MSX2, MTRF1, MTUS1, MYH2, MYL1, MYOZ2, NAAA, NDFIP1, NES, NFIX, NFXL1, NNAT, NOTCH1, NPFF, NPTN, NRP2, NUFIP1, NUP188, OMD, PCM1, PCSK6, PDCD11, PDE1C, PDGFA, PDGFC, PECAM1, PFKP, PHB1, PI4KA, PIEZO1, PIK3C3, PKDCC, PLCB1, PLCXD2, PLPP2, PLS3, PLXNC1, PLXND1, POLR3D, PPA1, PPP1R2, PRDM2, PREP, PRKCA, PRKCI, PRPF40A, PRRX1, PRX, PSMG1, PTK2B, PTK7, PYM1, RARS2, RGMB, RHNO1, RHOJ, RIDA, RIMS1, RIT1, RMDN3, RNGTT, RP1L1, RPL13A, RPL4, RPS3A, RPS6KC1, SAMM50, SAP130, SBSN, SCARA3, SEMA3C, SERPINE2, SF3B3, SFRP2, SFRP4, SGCD, SGK1, SHQ1, SLC25A24, SLC30A1, SLC38A1, SLC39A14, SLC9A6, SMYD3, SNX29, SOX11, SPACA3, SPIN3, SPP1, SPTBN1, SREBF2, SRGAP2, SSBP3, STK17A, STK17B, STRAP, STRIP1, SUPT4H1, SYT11, SZRD1, TAF1D, TAF3, TEAD4, TENM3, TENT5C, TEX14, TFEB, TGFB2, TIA1, TIMP3, TMEM178B, TMEM45A, TNC, TNFRSF17, TNIK, TNRC6B, TOM1L2, TPST1, TRIAP1, TRIM68, TRUB1, TSPAN12, TTN, TTYH2, TULP4, TUT4, TXNDC11, TXNL1, UBAP1, UBE2V1, UBR4, UBR5, UBXN2B, UNC45B, USP3, UST, UTP11, UTRN, VAPA, VPS4A, WWOX, XPO6, YIPF1, ZBTB7A, ZC3H7A, ZFHX4, ZGPAT, ZHX1, ZNF623, ZNF75D, ZNHIT6, ZSWIM6, ZZEF1

Column: Table1.xlsx-Table_S6-Table_S6_Least_square_means_standard_errors_LSM_SE_of_genes_which_were_selected_for_validation_of_microarray_data_with_qPCR
Caption: Click here for additional data file
Genes (11): ACTB, AREG, DES, FST, HDC, HPRT1, HSPA1A, IGFBP5, MYH3, PCNA, TBP
